Source: Rummagene, which extracts columns of genes from supplementary tables. Genes are given as human symbols even where the study used another organism, and not in the table's order.

Genes (6): H3-3A CSDE1 MDH2 ATRX FH ACO1
Column: fendo-09-00515.nxml--Gene
Caption: be an alternative option. Therefore, we emphasize the importance of phenotype profile recognition (Table **1**)  Genetics and clinical profile for the newly discovered forms of PPGLsFHHIF2A or EPAS1H-RASH3F3AEGLN2(PHD1)MDH2ATRXCSDE1UBTF-MAML3 fusionIRP1

Paper: PMC6277481
